Paper: PMC8384995
Gene lists read by software from the paper's tables and supplementary files (Rummagene). Names were converted to human gene symbols, whatever the organism studied; row order is not kept.

Column: 41598_2021_Article_96374.nxml--Gene
Caption: spontaneous preterm births (SPTB, n = 5) and elective term births (ETB, n = 5)33,3**4**  Differentially regulated SPTB vs. ETB transcripts in the discovery setHSPARESRRAGene groupNR6A1RORA
Genes (7): NR1I3, NR6A1, NR4A3, RXRA, NR1D2, NR2F6, RARB

Column: 41598_2021_96374_MOESM1_ESM.docx-0-Gene_name
Caption: genes encoding NRs, the targets of HSPs, for their role in SPTB susceptibility (Table **S1**)  Supplementary Information
Genes (94): DNAJB2, CRYAA, HSPA8, HSPA13, DNAJC24, HSPB2, CCT2, HSP90AB1, HSPA4, DNAJC30, DNAJA2, DNAJC19, HSPA4L, HSPA9, ODF1, DNAJC25, DNAJA3, HSPA12B, DNAJB8, DNAJB11, DNAJC22, SACS, DNAJC7, HSPB7, DNAJC17, GAK, HSPA14, DNAJC28, DNAJC3, DNAJC4, DNAJC8, HSPD1, DNAJC5B, DNAJB9, CLPB, CCT3, DNAJA1, DNAJC15, DNAJB12, CCT6A, SEC63, BBS12, DNAJB7, CCT8, DNAJC18, DNAJC21, DNAJA4, HSCB, TRAP1, HSPB8, CCT5, DNAJB14, DNAJC9, HSPB9, DNAJC14, IFT25, DNAJC10, HSP90B1, DNAJB6, HSPA12A, HSPA1A, HYOU1, DNAJC12, DNAJC5G, DNAJC27, DNAJC11, HSPB6, HSPA2, DNAJC2, HSPA1B, HSPA6, DNAJC1, DNAJC16, HSPH1, DNAJB1, BBS10, HSPA1L, HSPB1, CCT6B, CRYAB, HSPB3, DNAJC6, DNAJB5, DNAJB13, HSPE1, DNAJC13, MKKS, HSPA5, TCP1, DNAJC5, CCT4, DNAJB4, HSP90AA1, CCT7

Column: 41598_2021_96374_MOESM1_ESM.docx-1-Gene
Caption: genes encoding NRs, the targets of HSPs, for their role in SPTB susceptibility (Table **S1**)  Supplementary Information
Genes (48): NR4A1, NR1H2, NR4A3, RXRB, PPARA, ESR2, NR1I2, NR5A2, RORB, RXRA, HNF4G, ESRRG, NR4A2, NR2F2, NR6A1, PPARD, NR2C2, RXRG, RARG, NR2E1, ESRRA, THRB, NR0B1, THRA, PPARG, NR5A1, NR2C1, RORA, NR2E3, RARA, HNF4A, VDR, PGR, RARB, RORC, NR0B2, NR1H3, NR3C2, NR1I3, ESR1, NR1H4, NR2F6, NR1D2, NR1D1, ESRRB, NR3C1, AR, NR2F1

Column: 41598_2021_96374_MOESM1_ESM.docx-1-Uniprot_name
Caption: genes encoding NRs, the targets of HSPs, for their role in SPTB susceptibility (Table **S1**)  Supplementary Information
Genes (42): NR1H2, ESR2, NR2C2, PPARG, RARG, ESRRG, RXRA, NR1H3, NR4A1, RXRB, NR0B1, RORB, NR6A1, ESR1, ESRRA, RARB, HNF4A, NR1I2, CSTA, NR1D2, RARA, VDR, NR4A3, NR1D1, NR2F6, NR2E3, PPARD, NR1I3, RORC, RORA, HNF4G, RXRG, NR5A2, NR4A2, NR2E1, NR2C1, ESRRB, NR3C1, NR3C2, NR1H4, NR0B2, PPARA

Column: 41598_2021_96374_MOESM1_ESM.docx-2-Gene1
Caption: genes encoding NRs, the targets of HSPs, for their role in SPTB susceptibility (Table **S1**)  Supplementary Information
Genes (5): DNAJC6, DNAJB8, DNAJA3, DNAJB14, SEC63

Column: 41598_2021_96374_MOESM1_ESM.docx-3-Gene2
Caption: genes encoding NRs, the targets of HSPs, for their role in SPTB susceptibility (Table **S1**)  Supplementary Information
Genes (7): DNAJB14, DNAJC1, DNAJC11, MKKS, DNAJA1, DNAJC17, DNAJC2
